Source: Rummagene, which extracts columns of genes from supplementary tables. Genes are given as human symbols even where the study used another organism, and not in the table's order.

Genes (62): ABL1 AKT1 APC BRAF CD5L CDH18 CDKN2A COL19A1 CSF1R CSMD1 CSMD3 CTNNB1 DDR2 DPP10 EGFR ERBB2 EZH2 FBXW7 FGFR1 FGFR2 FGFR3 FLT3 GNA11 GNAQ HRAS IDH1 IDH2 IL1RAPL1 KDR KEAP1 KIT KMT2C KRAS MAP2K1 MET MLH1 MPL MYH2 NF1 NFE2L2 NOTCH1 NPM1 NRAS NRXN1 PCDH11X PDGFRA PIK3CA PTEN PTPN11 RYR2 SCN7A SETD2 SMAD4 SOX2 SPTA1 SRC STK11 SYNE1 TP53 U2AF1 VHL VPS13A
Column: jmedgenet-2018-105825supp001.xlsx-Table_S2-gene

Genes (6): KIT KMT2C KRTAP5-5 NPM1 PTEN RET
Column: jmedgenet-2018-105825supp002.xlsx-Difference_2_fold-gene

Genes (83): ABL1 ADAMTS20 AKR1B10 AKT1 ALK APC ARID1A ATM BRAF BRINP3 CACNA1E CBL CD5L CDH18 CDKN2A COL19A1 CSMD1 CSMD3 CTNNA2 CTNNB1 DGKB DHX9 DPP10 EGFR ERBB2 ERBB4 EYA4 FAM135B FGFR1 FGFR2 FGFR3 FLT3 HCN1 HRAS IDH1 IL1RAPL1 KDR KEAP1 KIT KMT2C KRAS KRTAP5-5 LRP1B MAP2K1 MET MLH1 MUC6 MYH2 NF1 NFE2L2 NOTCH1 NOTCH2 NPM1 NRAS NRXN1 PCDH11X PDE1C PDGFRA PIK3CA PTEN RB1 REG1B RET ROS1 RYR2 SCN7A SETD2 SLC6A5 SMAD4 SMARCA4 SMARCB1 SNTG1 SOX2 SPTA1 STK11 SYNE1 THSD7A TP53 TPTE TTN U2AF1 VHL VPS13A
Column: jmedgenet-2018-105825supp002.xlsx-Shared_sites-gene

Genes (95): ABL1 ADAMTS20 AKR1B10 AKT1 ALK APC ARID1A ATM BRAF BRINP3 CACNA1E CBL CD5L CDH1 CDH18 CDKN2A COL19A1 CSF1R CSMD1 CSMD3 CTNNA2 CTNNB1 DGKB DHX9 DPP10 DPYD EGFR ERBB2 ERBB4 EYA4 FAM135B FBXW7 FGFR1 FGFR2 FGFR3 FLT3 GKN2 GNAQ HCN1 HRAS IDH1 IL1RAPL1 JAK3 KDR KEAP1 KIT KMT2C KRAS KRTAP5-5 LRP1B MAP2K1 MET MLH1 MPL MUC6 MYH2 NF1 NFE2L2 NLRP4 NOTCH1 NOTCH2 NPM1 NRAS NRXN1 PCDH11X PDE1C PDGFRA PIK3CA PTEN PTPN11 RB1 REG1B RET ROS1 RYR2 SCN7A SETD2 SLC6A5 SMAD4 SMARCA4 SMARCB1 SMO SNTG1 SOX2 SPTA1 STK11 SYNE1 THSD7A TP53 TPTE TTN U2AF1 UGT1A1 VHL VPS13A
Column: jmedgenet-2018-105825supp002.xlsx-Malignant_specific-gene

Genes (75): ADAMTS20 AKT1 ALK APC ARID1A ATM BRAF BRINP3 CACNA1E CBL CDH18 CDKN2A COL19A1 CSF1R CSMD3 CTNNB1 DGKB DHX9 DPP10 DPYD EGFR ERBB2 EYA4 EZH2 FAM135B FBXW7 FGFR1 FGFR2 FGFR3 FLT3 GKN2 HCN1 HRAS IL1RAPL1 JAK3 KDR KEAP1 KIT KMT2C KRAS LRP1B MAP2K1 MET MUC6 MYH2 NF1 NLRP4 NOTCH1 NOTCH2 NRAS NRXN1 PDE1C PDGFRA PIK3CA PTEN RB1 REG1B RET ROS1 RYR2 SCN7A SETD2 SLC6A5 SMAD4 SMARCA4 SMARCB1 SMO SNTG1 SPTA1 STK11 THSD7A TP53 TPTE VHL VPS13A
Column: jmedgenet-2018-105825supp002.xlsx-Benign_specific-gene

Paper: PMC6817693
